Gene lists read by software from the paper's tables and supplementary files (Rummagene). Names were converted to human gene symbols, whatever the organism studied; row order is not kept.

Genes (164): A2M, AFDN, AGA, AGT, AHSG, ALB, ALDOC, AMBP, ANKRD17, ANPEP, AOAH, APOA1, APOB, APOD, APOH, B2M, B3GNT7, BPIFB2, BPIFB3, BPIFB4, C1R, C1orf210, C3, C4A, C5, C7, C8A, CALU, CARD9, CAT, CDH1, CFD, CFH, CFI, CGREF1, CHGB, CHIA, CLPS, CLU, COX14, CP, CPAMD8, CPB2, CTSA, CTSB, CTSC, CTSD, CTSL, CTSZ, DBP, DKK3, DNAJC3, EEF1A1, EFEMP1, ENO1, ENPP2, F2, F5, F9, FETUB, FGA, FGB, FGG, FN1, FOXL1, FRMPD4, FRZB, FURIN, GAPDH, GLG1, GNS, GOLM1, GPLD1, GPX3, GRN, GSN, GSTK1, HABP2, HAPLN2, HAPLN3, HRG, HSD17B4, HSP90AA1, HSP90AB1, HSPA5, HSPA8, IGF2, IGFBP7, ITIH2, ITIH3, ITIH4, KIFAP3, LAMA2, LDHB, LIPC, LOXL2, LPL, LTBP1, LVRN, LY86, LYNX1, MAN1A1, MAN2B2, MDK, MST1, MUC5B, MUC6, NID1, NPC2, NTM, NTS, NUCB2, OLFM4, PCSK6, PENK, PIBF1, PIEZO2, PKM, PLOD1, PLOD2, PLTP, PLXNA1, PPIA, PPIB, PPIL4, PRCP, PRDX1, PRG4, PROC, PSAT1, PSMD5, PSME4, QSOX1, RBM43, RBP4, RNASET2, SCG5, SCP2, SDCBP, SDF4, SELENOF, SELENOP, SERPINA1, SERPINA3, SERPINC1, SERPIND1, SERPINF1, SERPINI1, SOD1, SPINK2, SPP2, SRBD1, TCN2, TFPI2, TFRC, TINAG, TNR, TTL, UCHL1, VMO1, VTN, WDR81, WFIKKN2, ZP1
Column: 42003_2018_247_MOESM3_ESM.xlsx-SD2-Protein_short_name
Caption: Egg weight and macro-nutrient concentrations (Table **1**)  Supplementary Data

Genes (153): A2M, AFDN, AGA, AGT, AHSG, ALB, ALDOC, ANKRD17, ANPEP, AOAH, APOA1, APOB, APOD, APOH, ATP6AP2, B2M, B3GNT7, BPIFB3, C1R, C4A, C5, C7, C8A, CALU, CARD9, CAT, CDH1, CES1, CFD, CFH, CFI, CGREF1, CHGB, CHIA, CLEC3B, CLPS, CLU, CP, CPAMD8, CPB2, CTSA, CTSB, CTSC, CTSD, CTSL, CTSZ, DKK3, DNAJC3, EEF1A1, EFEMP1, ENO1, ENPP2, F2, F5, F9, FETUB, FGA, FGB, FGG, FN1, FOXL1, FRMPD4, FRZB, FURIN, GAPDH, GLG1, GNS, GOLM1, GPLD1, GPX3, GRN, GSN, GSTK1, HABP2, HAPLN3, HRG, HSD17B4, HSP90AA1, HSP90AB1, HSPA5, HSPA8, IBSP, IGF2, IGFBP7, ITIH2, ITIH3, ITIH4, KIFAP3, LAMA2, LDHB, LIPC, LOXL2, LTBP1, LY86, MAN1A1, MAN2B2, MDK, MST1, MUC5B, MUC6, NID1, NPC2, NTS, NUCB2, OLFM4, PCSK6, PENK, PIBF1, PIEZO2, PLOD1, PLOD2, PLTP, PLXNA1, PPIB, PRCP, PRDX1, PRG4, PROC, PROZ, PSAP, PSAT1, PSMD5, PSME4, QSOX1, RBM43, RBP4, RNASET2, SCG5, SCP2, SDCBP, SDF4, SELENOF, SELENOP, SERPINA1, SERPINA3, SERPINC1, SERPIND1, SERPINF1, SERPINI1, SOD1, SPEN, SPP2, SRBD1, TCN2, TFPI2, TFRC, TINAG, TNR, UCHL1, VTN, WDR81, WFIKKN2, ZP1
Column: 42003_2018_247_MOESM3_ESM.xlsx-SD2-Gene_name
Caption: Egg weight and macro-nutrient concentrations (Table **1**)  Supplementary Data

Genes (146): A2M, AFDN, AGA, AGT, AHSG, ALB, AMBP, ANKRD17, ANPEP, AOAH, APOA1, APOB, APOD, APOH, B2M, B3GNT7, BPIFB2, BPIFB4, C1orf210, C3, C4A, C5, C7, C8A, CALU, CAT, CDH1, CFD, CFH, CFI, CGREF1, CHGB, CHIA, CLU, CP, CPAMD8, CPB2, CTSA, CTSB, CTSC, CTSD, CTSL, CTSZ, DBP, DKK3, DNAJC3, EEF1A1, EFEMP1, ENO1, ENPP2, F2, F5, F9, FETUB, FGA, FGB, FGG, FN1, FOXL1, FRMPD4, FRZB, FURIN, GAPDH, GLG1, GNS, GPLD1, GPX3, GRN, GSN, HABP2, HAPLN2, HAPLN3, HRG, HSD17B4, HSP90AA1, HSP90AB1, HSPA5, HSPA8, IGF2, IGFBP7, ITIH2, ITIH3, ITIH4, KIFAP3, LAMA2, LDHB, LIPC, LOXL2, LTBP1, LVRN, LY86, LYNX1, MAN1A1, MAN2B2, MDK, MUC5B, MUC6, NID1, NPC2, NTM, NTS, NUCB2, OLFM4, PCSK6, PIBF1, PIEZO2, PKM, PLOD1, PLOD2, PLTP, PLXNA1, PPIA, PPIB, PRDX1, PRG4, PROC, PSMD5, PSME4, QSOX1, RBM43, RBP4, RNASET2, SCG5, SCP2, SDF4, SELENOP, SERPINA1, SERPINA3, SERPINC1, SERPIND1, SERPINF1, SERPINI1, SOD1, SPINK2, SPP2, SRBD1, TCN2, TFPI2, TFRC, TINAG, TNR, VMO1, VTN, WDR81, WFIKKN2, ZP1
Column: 42003_2018_247_MOESM3_ESM.xlsx-SD3-Short_name
Caption: Egg weight and macro-nutrient concentrations (Table **1**)  Supplementary Data

Paper: PMC6320336
